Source: Rummagene, which extracts columns of genes from supplementary tables. Genes are given as human symbols even where the study used another organism, and not in the table's order.

Genes (188): VASH2 EPHB4 PCDHGC3 DENND2B TEP1 PHLDA1 PSD2 PMEPA1 OBP2B BMF PALMD CDRT4 SFRP5 ADAM19 LYST HMX3 RASD2 LZTS1 SERPINA12 PIRT KAZN HMX2 ETV5 PCDHGA9 DIXDC1 FGF19 LHX2 IL23A CHAD SCN2B ANO1 ZNF69 NCK2 GFI1B VIM SHANK2 FHOD3 PPARD QKI FRMD3 FRMD4A RASGEF1B CABLES1 FLRT2 TENM2 COL18A1 FOXC2 KRT79 DOCK1 GLI1 NREP CD44 OLIG2 FOXI3 CNDP1 SH3TC2 CLIP2 COL27A1 STARD13 PAK3 SYNE3 SPON2 DMD COL4A2 CCDC74A ATP2B4 BARX2 FMNL3 MSTN PCDHGB1 UBE2QL1 CXCR4 PRKCA MASP1 MEX3A TIAM2 MEGF11 PTCH1 SLC43A3 LMNA KCTD14 HR DYRK3 VOPP1 ACTN1 NPHP4 NTRK3 TRAF3IP2 CPSF4L CCNG2 COL8A2 MME TCF7 AMER2 CDC42EP4 ROR2 MIA APBB2 AFAP1 KIT SPSB4 GPR161 EFHD1 MYB COL16A1 IRF2BP2 CUX2 FOXI1 GTF3C5 CDH22 NFIB PJA1 GLT1D1 RUNX3 CDH11 AZIN2 TAFA3 CSPG4 LIX1L FRMPD1 ABTB2 SLFN11 BOC LDLRAD4 STMN3 S1PR3 GABRP TFAP2A PHLDB1 ART3 STK11IP SSBP3 CYP27C1 TNIP1 TMEM108 LDLRAD3 NES NFE2L3 OR2V2 PDLIM4 SNX29 INSRR ADARB1 FMNL2 EPS8L3 VSNL1 SLCO2A1 GAB2 TMPRSS5 OMG PTK7 MYO1B SHB SPRY4 FZD7 PDS5B CHST3 ROPN1 TBX19 SYNPO KIAA1755 TTYH1 SEMA5B GRIP2 ATP8B4 PDGFA GLI3 EN1 CCNI SFRP1 VDR KIAA1614 RIPOR3 EDAR INHBB KIAA0040 LEFTY1 PROM1 RUBCNL AFAP1L2 EVC ARHGEF2 ASB1 IQCK NEURL1B ANGPT2 ARHGEF37 PLP1
Column: pbio.1002581.s017.xlsx-Sheet1-Gene_Symbol
Caption: 200 genes that were either most anti-correlated or correlated with SOX9 expression (S1 and **S2**)  Top 200 genes correlated with SOX9 mRNA expression in SQCCs.Data were obtained from the TCGA analysis of 177 primary patient SQCCs. Genes are ranked by the positive Pearson correlation coefficients.(XLSX)  Click here for additional data file

Genes (21): DDIT4 PIK3CA IVL TBP FGFR2 FERMT1 MUC16 CHST7 MYT1 TUFT1 SPRR1A SPRR2A FOXJ1 ADH7 SPRR3 KLK3 TIAM1 FOXE1 EDN1 SOX2 SOX9
Column: pbio.1002581.s020.xlsx-Sheet1-Table_S5_Primers_used_for_qRT-PCR
Caption: was quantified by the ΔΔCt method with TBP normalization [137]. Primers are listed in **S5 Table**  Primers used for qRT-PCR.(XLSX)  Click here for additional data file

Genes (186): GK3 SLC25A20 CAPN7 MARVELD3 ZDHHC9 SPCS1 CCNY B4GALT4 TBL1XR1 TBL1X MGST1 HOGA1 SLC40A1 HACL1 SLC35A2 HACD3 LDHB SNX31 SLC9A4 LACTB2 NR0B1 KCNE3 LRATD1 ACADS AKR1C2 RNF167 FAM199X SPR DDTL STT3B MID2 ABHD5 COA3 ORAI3 RDH10 TDP2 TMEM147 KCNG3 NPL METTL6 UNC119 ETFA NIPSNAP1 SLC9A2 PIGN SLC25A38 PPARG STYK1 MRPS25 ALDH1A1 GPD1L SIRT2 ZDHHC3 P4HTM MAN2A2 SACK1D MGST2 FOXA1 NAALADL2 KRT19 BDH1 SLC49A4 MLYCD PTDSS1 SLC11A2 THUMPD3 ENTPD3 EI24 SNAPC5 TMEM144 PRKCI PEX12 BCAT2 GPR160 TM7SF2 ABCC5 PRICKLE3 PIP4K2A GLB1 GNL3 UNC50 RINL RFT1 RELCH HS6ST2 SCNN1A DDIAS GRB14 ATP6V1C1 RPP14 INTS14 ACAT1 PRCP SPIN2B LARP1B MAPK13 CCDC51 NPEPPS RBM45 KRAS PLEKHA5 HID1 MPP7 ZDHHC2 CNOT11 M6PR SUOX FUNDC1 PSMD6 GALNT7 SGPP2 EXOSC7 DCUN1D1 IRF5 MTFMT ATP8B1 DNAJC19 UQCR10 EVPLL FBXO47 PRKAB1 POLDIP2 GULP1 UQCC5 NME4 GSTA1 NGLY1 EMC6 ECH1 SPRYD4 SPARCL1 TCTA LSM3 PDCD10 DESI1 COX5A ATP5IF1 ALG10 KRT8 MAOA NKIRAS1 MCCC1 BCDIN3D GLS2 MERTK CHCHD5 TMEM37 SLC35A3 PCBD1 TCN2 MFN1 ALG3 TRAP1 TMEM62 PIGB ZNF639 DDT SPG21 RNF103 UGDH GBP6 SGSH MIX23 SLC26A11 PDE12 TMC4 EIF2AK3 SLC35F5 ALDH5A1 POF1B DHODH RASSF9 TSFM SLC5A7 TMPRSS4 BOLA3 CHST7 CHEK2 SYT17 SUCLG2 FGFR2 RRAGD BLVRB IGSF11 SLC27A5 SLC15A2
Column: pbio.1002581.s016.xlsx-Sheet1-Gene_Symbol
Caption: the top 200 genes that were either most anti-correlated or correlated with SOX9 expression (**S1**)  Top 200 genes anti-correlated with SOX9 mRNA expression in SQCCs.Data were obtained from the TCGA analysis of 177 primary patient SQCCs. Genes are ranked by the negative Pearson correlation coefficients.(XLSX)  Click here for additional data file

Paper: PMC5120804
